Paper: PMC12390191
Gene lists read by software from the paper's tables and supplementary files (Rummagene). Names were converted to human gene symbols, whatever the organism studied; row order is not kept.

Column: sensors-25-04951.nxml-Table_4-Feature_2
Genes (6): F10, F11, F12, F7, F8, F9

Column: sensors-25-04951.nxml-Table_5-Feature; sensors-25-04951.nxml-Table_14-Feature
Genes (5): ATP5PF, F2, F3, F5, F8

Column: sensors-25-04951.nxml-Table_13-Feature_2
Genes (5): F10, F11, F12, F8, MAMLD1
